Gene lists read by software from the paper's tables and supplementary files (Rummagene). Names were converted to human gene symbols, whatever the organism studied; row order is not kept.

Genes (23): NOTCH1, NF1, APC, ERBB2, PIK3CA, ATM, EGFR, SMARCA4, CDKN2A, MET, KMT2D, FGFR3, TP63, DDR2, NOTCH2, CTNNB1, SETD2, KEAP1, ABCB5, FGFR1, ARID1A, TP53, NFE2L2
Column: TCA-11-2262-s003.xlsx-Sheet1-Table_S3
Caption: panel. The results are summarized in Figure 1 (detailed information is provided in Table **S3**)  Table S3 NGS results for nine patients with pleomorphic carcinoma  Click here for additional data file

Genes (41): CTNNB1, STK11, ARID1A, TP53, ATM, MAP2K1, BRAF, CCND1, FOXP1, CDKN2A, PIK3CA, SMARCA4, KRAS, RBM10, NOTCH1, MYC, FGFR1, FBXW7, FGFR3, MET, TP63, ABCB5, APC, NOTCH2, EPHA2, EGFR, ERBB2, CRKL, AKT1, KEAP1, NRAS, DDR2, FGFR2, RB1, SOX2, CUL3, NFE2L2, PTEN, KMT2D, SETD2, NF1
Column: TCA-11-2262-s001.xlsx-Sheet1-Table_S1
Caption: to be biologically significant, to construct an original cancer gene panel, designated ‘KCC41’ (Table **S1**)  Table S1 Original gene cancer panel, KCC41, including 41 genes thought to be associated with tumors of the lung  Click here for additional data file

Paper: PMC7396383
